Source: Rummagene, which extracts columns of genes from supplementary tables. Genes are given as human symbols even where the study used another organism, and not in the table's order.

Genes (11): BRCA1, DZIP1L, HEXIM2, LARP4B, LSM11, PABPC1L2B, SARNP, SMN1, THOC3, ZC3H12B, ZC3H8
Column: CAM4-10-7418.nxml--ID
Caption: significance were extracted from the 28 RBPs mentioned to establish a mathematical model, including THOC**3**  Coefficients of the 11 RBPs involved in the mathematical modelTHOC3LSM11SARNPPABPC1L2BSMN1BRCA1ZC3H8DZIP1LHEXIM2LARP4BZC3H12B

Paper: PMC8525098
